Paper: PMC9215105
Gene lists read by software from the paper's tables and supplementary files (Rummagene). Names were converted to human gene symbols, whatever the organism studied; row order is not kept.

Column: fgene-13-861853.nxml--Gene_name
Caption: visualized for these DEGs (Supplementary Figure S1). The top 20 DEGs are listed in **Table 2**  The top 20 differentially expressed mRNAs in human villi during spontaneous abortion in the first trimesterLILRB4KRT6ATMEM176BTMEM176AWNT10ACTD-2020K17.3CXCL10TNCCD300ECXCL9HBE1HBZSLC4A1SPTBCOX4I2LINC02484ADAMTS18RAPGEF4GOLGA2P7AGTR1
Genes (17): ADAMTS18, AGTR1, CD300E, COX4I2, CXCL10, CXCL9, HBE1, HBZ, KRT6A, LILRB4, RAPGEF4, SLC4A1, SPTB, TMEM176A, TMEM176B, TNC, WNT10A

Column: Table1.xlsx-Table_S1-Table_S1_35_genes_with_differentially_methylated_m6A_peaks_and_synchronously_differential_expression_in_spontaneous_abortion
Caption: Click here for additional data file
Genes (29): AKAP13, ANGPTL4, CNST, DNAJB11, ELF3, FAM107B, FAT4, FUCA1, HAPLN1, HIVEP2, IGFBP3, ITPRIP, KLF10, LRRFIP1, MAP3K8, MUC16, MXD1, NOCT, NR3C2, PCDH11X, PDK4, RHOU, SH3D19, SLC22A5, SOCS3, SP140L, SPATA13, TRIM45, TTN
